Paper: PMC7087306
Source: Rummagene, which extracts columns of genes from supplementary tables. Genes are given as human symbols even where the study used another organism, and not in the table's order.

Column: 705_2010_Article_848.nxml--Gene
Caption: A total of **2**  Information about 22 conserved genes of Bos taurusPepck-CCATUSP14ADAM22USP16LTFGSK3BGHRCRLF3PPP3CAGPX6TLR1TLR2TLR3TLR4TLR5TLR6TLR7TLR8TLR9XCR 1BOLA-DQA1
Genes (19): ADAM22 CAT CRLF3 GHR GPX6 GSK3B LTF PPP3CA TLR1 TLR2 TLR3 TLR4 TLR5 TLR6 TLR7 TLR8 TLR9 USP14 USP16
